Source: Rummagene, which extracts columns of genes from supplementary tables. Genes are given as human symbols even where the study used another organism, and not in the table's order.

Genes (9): IL5, IL2, IL6, IL4, IL7, CCL2, IL13, IL10, IL17A
Column: nihms537333.nxml--Cluster
Caption: in the levels of IL-4 and IL-5 between the high and low symptom subgroups (**Table 3**)  Cluster defined by median splitIL-1βIL-2IL-4IL-5IL-6IL-7IL-8IL-10IL-12IL-13IL-17G-CSFGM-CSFIFN-γMCP-1MIP-1βTNF-α

Paper: PMC3909650
